Source: Rummagene, which extracts columns of genes from supplementary tables. Genes are given as human symbols even where the study used another organism, and not in the table's order.

Genes (356): ABHD3, ACTB, ACTG1, ADARB2, ADGB, ADGRB3, ADGRL2, AGAP3, AKAP13, ALCAM, ALDH2, ALDOC, ANK3, AOX1, AP2B1, AP2M1, APLP2, APOA1, APP, AQP4, ARHGDIG, ARL1, ARL11, ARL6IP1, ARL6IP5, ARL8B, ARPP21, ARVCF, ATP1B1, ATP1B3, ATP2A2, ATP2B1, ATP2C1, ATP5F1A, ATP5F1B, ATP6AP2, ATP6V0A1, ATP6V0B, ATP6V0C, ATP6V1B2, ATP6V1D, B2M, B3GAT1, BCL11B, BEGAIN, BRINP2, BRSK2, C1QTNF4, CAB39L, CABP1, CADM2, CALB2, CALD1, CALM1, CAMK2A, CANX, CAVIN2, CCL14, CCT8, CD59, CD81, CDC42, CDC50A, CDH10, CDK5R1, CELF2, CHGA, CHGB, CHN1, CKB, CLSTN1, CLSTN2, CLSTN3, CLU, CNTN1, COL15A1, COL24A1, COL9A2, COMT, CPE, CPNE9, CRYBB1, CTNNB1, CTSB, CTSD, CTTNBP2, CYP2E1, DCLK1, DDOST, DGKB, DHCR24, DKK3, DMD, DNAJB6, DNM1, DPP6, DPYSL2, DSCAM, DSTN, DYSF, EBF1, EEF1A1, EEF1A2, EEF2, EFNA5, EIF2B4, EIF4A2, EIF5B, ELMOD1, EMC7, ENO2, ENPP5, EPB41L3, EPHA3, EPHA5, EPHA6, EPHA8, ERC2, ERP29, FADS2, FAIM2, FAM3C, FAT3, FKBP5, FLNB, FNBP1L, FOXP1, FOXP2, FSTL4, FUT9, FXYD6, GABBR2, GABRG2, GAD1, GAD2, GALNT17, GALNTL6, GAPDH, GDI2, GDPD1, GFAP, GFRA1, GHITM, GJA10, GNB1, GNB5, GPATCH8, GPC6, GPI, GPM6B, GRIA4, GRIN1, GRK5, GRM3, HDAC9, HSP90AA1, HSP90B1, HSPA2, HSPA5, HSPA8, HSPD1, IGFBP2, IL17D, IL1RAPL1, INA, INPP4B, ITM2A, ITM2B, ITM2C, ITPR2, JAGN1, KCNB2, KCNC2, KCNH7, KDM6A, KLC1, KLHL35, LAMP1, LAPTM4A, LDAF1, LRPAP1, MACF1, MAGI2, MAP1B, MAP2, MDH1, MDH2, MEIS2, MGST1, MMD, MMD2, MTSS2, MYLK, NDFIP1, NDRG3, NDRG4, NECAB2, NEFL, NEFM, NELL2, NEO1, NKAIN4, NLGN4X, NMNAT2, NOS1, NPAS3, NPTN, NPTX1, NR2E1, NR2F1, NR2F2, NR5A2, NRG1, NSF, NT5DC4, NUFIP1, OAF, OAT, OAZ1, OGT, OTOF, PACSIN1, PAFAH1B1, PAQR8, PAX3, PCDH7, PCYT1B, PDE5A, PDZRN4, PEBP1, PFKP, PGAM1, PGK1, PHACTR1, PHYHIPL, PIEZO2, PIK3R3, PLEC, PLP1, PLXNC1, PODXL2, PPM1A, PPP3CA, PPP3R1, PRDM16, PRDX1, PRDX3, PRIMA1, PRNP, PRSS23, PSMD14, PTCHD4, PTPRM, PTPRS, PTPRT, PTPRZ1, PUM1, RAB11B, RAB3A, RARB, RARRES2, REEP5, RFNG, RGS6, RHOA, RIMS1, RIMS2, RNF13, RNMT, RORA, RPN1, RTN4, RUFY1, SCD5, SCG2, SCG3, SCG5, SCN1A, SCN2A, SDC2, SDCBP, SEMA3D, SEMA3E, SEMA6D, SEPTIN7, SERBP1, SERINC1, SERPINE2, SERPINH1, SERPINI1, SH2D1B, SHISA8, SKP1, SLC17A6, SLC25A6, SLC4A4, SNAP25, SNAP91, SNCA, SNCB, SNCG, SNTG2, SOD2, SPARCL1, SPTAN1, SPTBN1, ST8SIA6, STAU1, STMN1, STMN2, SULT4A1, SVIL, SYN2, SYNPR, SYT1, SYT11, SYT12, TAFA1, TAFA5, TF, THY1, TIMP2, TM9SF2, TM9SF3, TMED2, TMEM59, TMEM59L, TMEM9B, TNC, TNFRSF21, TRIM2, TSHZ2, TSPAN3, TSPAN31, TSPAN7, UBL3, UCHL1, VCPIP1, VDAC2, VIM, VIT, VSNL1, VTN, WBP4, WDR1, XPNPEP2, YWHAB, YWHAE, YWHAG, YWHAH, YWHAQ, ZBTB47, ZC3H11A, ZEB2, ZIC3, ZMIZ2
Column: mmc3.csv--Unnamed_0

Genes (2040): AAK1, AARS2, AASDHPPT, AASS, ABCA1, ABCA2, ABCA5, ABCC5, ABCC8, ABCG1, ABCG4, ABHD14A, ABHD2, ABHD3, ABI2, ABLIM1, ABLIM2, ACACA, ACAD9, ACADL, ACADS, ACBD6, ACER3, ACSL3, ACTB, ACTG1, ACVR2A, ACYP2, ADAM10, ADAM11, ADAM12, ADAM22, ADAM33, ADAMTS19, ADAMTS2, ADAMTS20, ADAMTS3, ADAMTS9, ADAMTSL1, ADAMTSL2, ADAMTSL3, ADAT1, ADCY5, ADD1, ADD3, ADGB, ADGRB3, ADGRL2, ADGRL3, ADK, ADRA2C, AFAP1, AFAP1L2, AFF3, AGAP1, AGBL1, AGGF1, AGMO, AGO3, AGPS, AGRN, AGTPBP1, AHI1, AHR, AIFM1, AIFM3, AIG1, AJAP1, AK5, AK9, AKAP12, AKAP17A, AKAP6, AKAP7, AKT3, ALAS1, ALCAM, ALDH18A1, ALDH1A2, ALDH9A1, ALDOB, ALG12, ALG14, AMN1, AMOT, AMPD3, AMPH, AMZ1, ANAPC10, ANAPC16, ANAPC5, ANGPT2, ANGPTL1, ANKFN1, ANKFY1, ANKIB1, ANKRD11, ANKRD13A, ANKRD13B, ANKRD24, ANKRD28, ANKRD42, ANKRD44, ANKRD6, ANKRD9, ANKS1B, ANKS6, ANO10, ANO3, ANP32E, ANTXR1, ANXA11, ANXA2, ANXA4, ANXA7, AP2A2, AP3D1, AP3S1, AP4B1, APBB2, APRT, AQR, AR, ARB2A, ARFGAP1, ARFGAP3, ARGLU1, ARHGAP18, ARHGAP20, ARHGAP22, ARHGAP24, ARHGAP26, ARHGAP6, ARHGDIG, ARHGEF12, ARHGEF6, ARHGEF7, ARID1B, ARIH1, ARL15, ARL5A, ARL6, ARL6IP5, ARMH4, ARPC2, ARPP21, ARSB, ARSG, ARVCF, ASAH1, ASB5, ASCC3, ASIC4, ASPG, ASPSCR1, ASTN2, ASXL1, ASXL3, ATAD1, ATE1, ATF4, ATG10, ATG5, ATG7, ATL1, ATP11C, ATP1A1, ATP1B1, ATP2B2, ATP2B4, ATP6V0C, ATP6V1G1, ATP7A, ATP7B, ATP8A1, ATP8A2, ATR, ATRNL1, ATRX, ATXN1, ATXN10, AUH, AVL9, AXIN2, B3GALNT1, BACH1, BAIAP2, BAIAP2L2, BAP1, BARHL2, BASP1, BBS10, BBS9, BCAR3, BCAT1, BCKDHB, BCL6, BCLAF1, BCO2, BDNF, BEGAIN, BEND3, BHLHE23, BHLHE40, BIN1, BLM, BLOC1S6, BMPER, BMPR1A, BMPR1B, BMPR2, BNIP2, BNIP3, BRAF, BRD8, BRD9, BRINP2, BRSK2, BTBD3, BTBD9, BTD, BTF3, BTRC, C1D, C1GALT1, C2CD2L, C2CD5, C8B, CA10, CA8, CAB39, CABP7, CACNA1B, CACNA1D, CACNA1E, CACNA1I, CACNA1S, CACNA2D1, CACNB2, CACNB3, CACTIN, CADM2, CADPS2, CALD1, CALM1, CAMK1D, CAMK2B, CAMKK1, CAMKMT, CAMKV, CAMLG, CAND1, CAPN11, CAPRIN1, CAPS2, CAPZA2, CASK, CASP2, CAT, CBFA2T2, CBFA2T3, CBLN2, CBR4, CBX7, CBX8, CCAR1, CCDC122, CCDC125, CCDC138, CCDC14, CCDC141, CCDC148, CCDC71, CCDC82, CCDC85A, CCDC91, CCDC92, CCDC93, CCK, CCND1, CCND2, CCNG2, CCNH, CCNI, CCNL1, CCPG1, CCSER1, CD82, CD83, CDA, CDC42, CDC42BPA, CDC42SE1, CDH12, CDH13, CDH18, CDH4, CDH8, CDIN1, CDK13, CDK14, CDK5R1, CDK5RAP1, CDK5RAP2, CDK7, CDK8, CDKL5, CDON, CDR2, CEP112, CEP131, CEP152, CEP170B, CEP192, CEP250, CEP290, CEP57, CEP78, CEP95, CERS6, CFAP57, CGGBP1, CHD2, CHD4, CHD9, CHDH, CHEK2, CHGB, CHKA, CHL1, CHN1, CHN2, CHPT1, CHRDL1, CHRM2, CHRM3, CHRNA5, CHST10, CHST11, CHST15, CHST9, CHSY3, CHUK, CHURC1, CIPC, CIRBP, CISD1, CIZ1, CLASP1, CLASP2, CLCC1, CLK2, CLK4, CLNS1A, CLPX, CLSTN2, CLTA, CLTC, CLU, CLUH, CLVS1, CMAS, CMC4, CNGA3, CNIH1, CNIH3, CNNM2, CNOT2, CNOT4, CNRIP1, CNTN1, CNTN4, CNTN5, CNTNAP2, CNTRL, COBLL1, COCH, COL15A1, COL19A1, COL25A1, COL4A5, COLEC11, COMMD1, COMMD10, COMMD7, COPG2, COQ4, CORO6, CPA6, CPEB1, CPEB3, CPEB4, CPED1, CPNE4, CPNE8, CPOX, CPQ, CPT1A, CRABP1, CRAMP1, CRB1, CREB1, CREG1, CRHR2, CRLF3, CROT, CRTC1, CRY1, CRY2, CRYAB, CRYL1, CRYM, CSGALNACT1, CSMD1, CSMD2, CSMD3, CSRNP1, CSRNP3, CSTF1, CTBP2, CTDSPL, CTNNA3, CTNNAL1, CTNNB1, CTSC, CTSD, CTSH, CTSO, CTTN, CTTNBP2, CUL5, CWC25, CWC27, CYLD, CYTH1, CYTH3, DACH1, DAPK1, DAPK2, DAZAP1, DBF4, DBN1, DCAF10, DCAF17, DCAF6, DCLK2, DCX, DCXR, DDAH1, DDB2, DDRGK1, DDX24, DDX42, DDX46, DDX5, DECR2, DENND1A, DENND4C, DEPDC5, DERL3, DGAT2, DGCR8, DGKB, DGKH, DGKI, DHX37, DHX38, DHX58, DIDO1, DISC1, DKK3, DLG2, DLGAP1, DLST, DMD, DNAH3, DNAJA4, DNAJB14, DNAJB4, DNAJC1, DNER, DNLZ, DNM1L, DNM3, DOCK10, DOCK11, DOCK3, DOCK4, DOCK9, DOK1, DOK5, DOK6, DOT1L, DPAGT1, DPP10, DPYD, DQX1, DRC8, DSCAML1, DSE, DST, DTD1, DTNA, DTNBP1, DTWD1, DTWD2, DUS1L, DUSP10, DUSP16, DUSP26, DUSP7, DVL1, DYM, DYNC1H1, DYNC1I1, DYNC2LI1, DYNLL1, DYNLT3, DYRK1A, ECHDC1, ECHDC2, EDRF1, EEA1, EEF2, EFCAB14, EFHC1, EFNA5, EGFL7, EHBP1, EIF1, EIF1B, EIF2B4, EIF3I, EIF4A2, EIF4G2, EIF4G3, EIF5, ELF2, ELFN1, ELMOD1, ELOVL4, ELOVL6, ELP4, EMB, EML1, EML6, ENDOD1, ENDOV, ENO2, ENO4, ENOX1, ENTPD3, EPB41L1, EPB41L3, EPDR1, EPHA3, EPHA4, EPHA5, EPHB1, EPHB3, EPN3, ERBB4, ERC1, ERC2, ERCC6, ERLEC1, ERLIN2, ERN1, ERP29, ERP44, ESF1, ESRRG, ETFDH, ETNK1, ETV1, EVC2, EWSR1, EXOC4, EXOC7, EXOSC9, EYA2, EYA3, FAAP100, FAF1, FAIM2, FAM110B, FAM117B, FAM120B, FAM135A, FAM149A, FAM168A, FAM169A, FAM171A1, FAM185A, FAM20C, FAM53A, FAM76A, FAM78B, FAM81A, FANCA, FANCC, FANCG, FANCL, FASTKD1, FASTKD2, FBLIM1, FBRSL1, FBXL17, FBXL20, FBXO21, FBXO33, FBXO34, FBXO38, FBXO4, FBXW11, FBXW7, FDFT1, FDPS, FGD3, FGD5, FGD6, FGF12, FGF14, FGF9, FGFR2, FGFR4, FHL1, FHOD3, FIGN, FILIP1L, FKBP4, FKBP8, FKTN, FMN1, FMNL2, FMOD, FN1, FNBP1, FNBP1L, FNBP4, FNDC3A, FOCAD, FOXJ2, FOXN3, FOXO1, FOXO3, FOXP1, FREM1, FRK, FRMD4A, FRMD5, FRMPD4, FRRS1L, FRS2, FRYL, FTO, FUBP1, FUT8, FUT9, FXN, FZD1, GAB1, GAB2, GABARAPL2, GABBR2, GABRA1, GABRA2, GABRA4, GABRA6, GABRB2, GABRB3, GABRD, GABRG2, GADL1, GALK2, GALNT1, GALNT10, GALNT11, GALNT13, GALNT18, GALNT7, GALNTL6, GAREM1, GAS2, GATAD2B, GBF1, GCFC2, GCNT4, GCSH, GDA, GDAP1, GDPD5, GET4, GGA2, GGACT, GGNBP2, GGPS1, GHR, GJD2, GLB1, GLDN, GLG1, GLIPR2, GLIS1, GLIS3, GLRA2, GLRB, GLRX5, GMDS, GMPPA, GMPR, GNB1L, GNB4, GNE, GNG4, GNL2, GNPTAB, GOLT1B, GPATCH1, GPATCH11, GPC1, GPC3, GPCPD1, GPHN, GPI, GPM6A, GPM6B, GPN1, GPN2, GPN3, GPR155, GPR156, GPR85, GPSM2, GRAMD4, GRAP2, GREB1, GRIA1, GRIA2, GRIA4, GRID2, GRIK1, GRIK3, GRIN1, GRIN2A, GRIN2B, GRIN3A, GRIP1, GRIP2, GRK3, GRM7, GRM8, GRXCR1, GSTK1, GTF2IRD1, GTPBP1, GTPBP6, GUCD1, GUCY1A2, GULP1, GYG1, HABP4, HACD1, HACD2, HACD3, HACE1, HACL1, HAO1, HAUS8, HCN1, HCRTR2, HDAC4, HDAC5, HDAC8, HEATR5A, HECTD3, HECTD4, HECW1, HELB, HELZ2, HERC4, HERPUD1, HGH1, HGSNAT, HHAT, HHATL, HIBADH, HIBCH, HLCS, HMBS, HMG20B, HMGCL, HMGCLL1, HMGCS1, HMOX2, HNRNPA2B1, HNRNPAB, HNRNPD, HNRNPDL, HNRNPU, HOMER1, HOMER3, HPCA, HPCAL1, HPS3, HRH2, HRH3, HS2ST1, HS3ST2, HSBP1, HSP90B1, HSPA4, HSPA5, HTR2C, HTR4, HYOU1, IDS, IDUA, IFT140, IGDCC4, IGF1R, IGSF10, IGSF9B, IKBKB, IL1RAPL1, IL1RAPL2, IL21R, IMPA2, INPP4A, INPP4B, INSIG1, INSR, INTS6, INVS, IPO11, IPO13, IQCB1, IQGAP1, IQGAP2, IQSEC1, IRAK1BP1, IRAK4, ISM1, ITFG1, ITGA2, ITGA9, ITGAV, ITGB8, ITM2B, ITM2C, ITPK1, ITPKB, JADE1, JADE2, JARID2, JMJD1C, JMJD7, JUN, JUND, KALRN, KANK1, KANSL1, KANSL1L, KAT2B, KATNBL1, KBTBD11, KCNA2, KCNB1, KCNC1, KCNC2, KCND2, KCND3, KCNH5, KCNH7, KCNH8, KCNIP1, KCNIP4, KCNJ2, KCNJ3, KCNJ6, KCNMA1, KCNQ1, KCNQ2, KCNT1, KCTD1, KCTD15, KCTD16, KCTD3, KCTD5, KCTD8, KDELR2, KDF1, KDM2A, KDM4C, KDM8, KHDRBS2, KIAA1217, KIF13A, KIF13B, KIF2A, KIF3A, KIF5C, KIF7, KIFAP3, KIT, KLF12, KLHL1, KLHL2, KLHL24, KLHL28, KLHL42, KMT2A, KMT2E, KNDC1, KPNA1, KREMEN1, KRIT1, KRT222, KSR2, L2HGDH, LAMA2, LAMB1, LAMP2, LAMTOR1, LAMTOR5, LANCL1, LARP1B, LARP4B, LATS2, LAYN, LCMT2, LCOR, LDB2, LDLRAD3, LEF1, LGR5, LHFPL2, LHX9, LIAS, LIG3, LIMCH1, LIN52, LINGO2, LLPH, LMBRD1, LMO7, LONP1, LONRF3, LPIN1, LPL, LRBA, LRFN2, LRFN5, LRP1B, LRP4, LRRC38, LRRC3B, LRRC45, LRRC4C, LRRC8B, LRRK1, LRRN1, LRRN2, LRRTM3, LRRTM4, LRWD1, LSM14B, LSS, LTBP1, LUC7L3, LURAP1L, LUZP1, LUZP2, LYPLAL1, LYST, LZTR1, MACF1, MADD, MAGI1, MAGI2, MAK, MAML2, MAN2A1, MANEA, MANF, MAP1A, MAP1LC3A, MAP3K5, MAP7D2, MAPK12, MAPK8, MARCKSL1, MARK3, MAX, MBD5, MBNL1, MBNL2, MBNL3, MBOAT1, MBOAT2, MBP, MCAT, MCC, MCCC1, MCF2, MCOLN3, MCPH1, MCTP1, MDGA2, MDH1, ME1, MED12, MED16, MED26, MEF2C, MEIS1, MEMO1, MEST, METTL15, METTL16, METTL24, MEX3B, MFAP3, MFSD6, MGAT4A, MGAT4C, MGAT5, MGAT5B, MGME1, MGMT, MGST1, MGST3, MIB1, MICAL3, MICALL1, MIEF2, MIPOL1, MITF, MKLN1, MKNK2, MKS1, MLYCD, MMP15, MMP16, MMP17, MNAT1, MNS1, MOB3A, MOCS1, MON2, MOSPD2, MPP3, MPPED2, MRAP2, MRPL2, MRPL41, MRPL45, MRPS34, MSANTD4, MSH3, MSH4, MSI2, MSMO1, MSRA, MSRB3, MSTO1, MTA3, MTCL1, MTDH, MTFR2, MTG2, MTHFD1L, MTIF2, MTMR6, MTMR7, MTNR1A, MTSS1, MTX2, MXI1, MXRA8, MYCBP2, MYH9, MYLK, MYLK3, MYO10, MYO16, MYO1A, MYO1D, MYO1E, MYO7A, MYO9A, MYO9B, MYT1, MYT1L, NAA35, NAA60, NAALADL2, NABP1, NACC2, NAGLU, NAV2, NAV3, NBAS, NCALD, NCAM2, NCAPD2, NCDN, NCF1, NCOA3, NCSTN, NDOR1, NDRG3, NDST2, NDST4, NDUFA13, NDUFA9, NDUFAF2, NEB, NECAB2, NECAB3, NEK1, NEK11, NEK8, NELL1, NELL2, NENF, NETO1, NETO2, NEUROD2, NEXN, NF1, NFAT5, NFE2L1, NFRKB, NFS1, NFX1, NFYA, NFYC, NHLRC3, NHP2, NHSL1, NIM1K, NIN, NIPAL2, NKAIN2, NKAIN3, NKTR, NME5, NME6, NMNAT2, NOC4L, NOD1, NOL4, NOL8, NOL9, NOP14, NOP2, NOS2, NOTCH2, NPAS3, NPTX1, NQO2, NR1D2, NR1H3, NR2F1, NR3C1, NR3C2, NRG1, NRG3, NRG4, NRIP3, NRN1, NRP1, NRSN1, NRXN1, NRXN3, NSMCE2, NSMCE4A, NSMF, NT5DC1, NTAN1, NTMT1, NTNG1, NTS, NUBP1, NUCKS1, NUDCD3, NUDT16L1, NUDT3, NUDT5, NUFIP2, NUP188, NUP58, NUP85, NUP93, NWD2, NXPH2, NXT2, OAZ1, OCIAD1, ODF2L, OGT, OLFM1, OLFM3, OMG, OPRL1, ORAI1, ORC2, ORC3, ORC4, ORC5, ORMDL1, OSBP2, OSTF1, OTOA, OTOG, OTULIN, OXNAD1, P2RX5, P2RX6, P2RY14, P4HA1, P4HA2, PACRGL, PACS2, PACSIN1, PACSIN2, PAFAH1B1, PAK1, PALLD, PAM, PANK1, PANK4, PAPOLG, PAPSS1, PAQR3, PARG, PARP1, PARVB, PASK, PAXBP1, PBX1, PCBD1, PCDH15, PCDH7, PCDH9, PCF11, PCIF1, PCOLCE2, PCSK1, PCSK2, PCSK6, PCYT2, PDCL, PDE10A, PDE1A, PDE3B, PDE4D, PDE7B, PDE8B, PDIK1L, PDRG1, PDZD2, PDZD8, PDZRN3, PDZRN4, PEA15, PECAM1, PELI1, PER2, PES1, PEX11G, PEX19, PEX6, PFDN1, PFN2, PGAP1, PGM2, PGRMC1, PHACTR2, PHACTR4, PHF10, PHF19, PHF20L1, PHF21B, PHKA2, PHRF1, PHTF2, PHYHIPL, PI4K2B, PIAS2, PIBF1, PID1, PIEZO2, PIGC, PIGL, PIK3C2A, PIK3C3, PIK3CB, PIK3IP1, PIP5K1B, PIP5K1C, PITPNM3, PKD1, PKD2, PKDCC, PKIA, PKIB, PKP4, PLA2G4A, PLA2G4F, PLA2R1, PLAGL1, PLCB1, PLCB4, PLCE1, PLCH2, PLCL1, PLCL2, PLCXD3, PLEKHA7, PLEKHM1, PLEKHM3, PLIN2, PLK2, PLOD2, PLS3, PLXNA1, PM20D1, PM20D2, PMEPA1, PMS1, PNKD, PNLDC1, PNN, PNRC2, POC1A, PODXL2, POGZ, POLK, POLR1E, POLR3E, POPDC1, POSTN, POU3F4, POU6F2, PPA1, PPA2, PPARA, PPDPF, PPEF1, PPFIA2, PPHLN1, PPIC, PPIE, PPIG, PPM1J, PPM1K, PPM1L, PPP1R12B, PPP1R8, PPP1R9A, PPP2CA, PPP2R2B, PPP3R1, PRC1, PRDM15, PRDM5, PRDX1, PREPL, PREX2, PRICKLE1, PRICKLE2, PRKAA2, PRKAR1B, PRKAR2A, PRKAR2B, PRKCA, PRKCB, PRKCQ, PRKD1, PRKDC, PRKG1, PRKG2, PROSER1, PRP4K, PRPF18, PRPF39, PRPS2, PRR5, PSMC3IP, PSMC5, PSMD9, PTBP1, PTBP2, PTCH1, PTER, PTGFRN, PTGR1, PTK7, PTN, PTPN13, PTPN4, PTPN5, PTPN6, PTPRA, PTPRB, PTPRC, PTPRD, PTPRE, PTPRF, PTPRG, PTPRM, PTPRR, PTPRS, PTPRT, PTPRZ1, PTS, PURA, PUS1, PXDN, QKI, QSOX2, R3HCC1, R3HDM2, R3HDM4, RAB11A, RAB11FIP5, RAB12, RAB18, RAB19, RAB2A, RAB33A, RAB3C, RAB3GAP1, RAB3IL1, RAB7A, RABGAP1L, RABL6, RAD21L1, RAD51AP1, RAD9A, RAF1, RALYL, RAN, RAP1GDS1, RAPGEF4, RAPGEF5, RARB, RASD2, RASGEF1B, RASGEF1C, RASGRF2, RASGRP3, RASL10B, RASL12, RBBP4, RBBP6, RBFA, RBFOX1, RBL1, RBM20, RBM25, RBM27, RBM39, RBM41, RBM5, RBM6, RBMS1, RBMS3, RBPJ, RC3H1, RCAN1, RCAN3, RCC1, RECQL5, REEP5, REL, RELT, REPS1, RERE, REST, REV3L, REXO1, RFC4, RFX3, RFX7, RFXANK, RGL1, RGS3, RGS6, RGS7, RHEB, RHOBTB3, RHOT1, RHPN2, RIC1, RIC3, RIC8B, RIMBP2, RIMKLB, RIMS1, RIMS2, RLF, RNASEH1, RNF130, RNF150, RNF157, RNF180, RNF19A, RNF24, RNF34, RNGTT, RNLS, RNPS1, ROBO1, RORA, RORB, RPAP1, RPAP2, RPH3A, RPL14, RPL19, RPL30, RPL36, RPRD2, RPS13, RPS15, RPS17, RPS27A, RPS6KA2, RPS6KA3, RPS6KA5, RPS6KB2, RPS6KC1, RRAD, RSPO3, RSRC1, RSRC2, RSRP1, RTKN2, RTN4, RTTN, RUNX2, RUSC2, SAMD12, SAMD3, SAP30L, SAR1B, SARAF, SASH1, SAT1, SAV1, SAXO6, SBF2, SBK1, SC5D, SCAF11, SCAMP1, SCFD1, SCG2, SCG3, SCLT1, SCLY, SCOC, SCRG1, SCRN1, SCUBE1, SDHD, SDK1, SEC22A, SEC61A2, SEC62, SEMA3C, SEMA3D, SEMA3E, SEMA3F, SEMA4D, SEMA4G, SEMA6D, SENP6, SENP7, SERGEF, SERINC5, SERPINI1, SERTM1, SESN1, SETBP1, SETD2, SETD5, SF3B1, SFPQ, SGCD, SGCE, SGCZ, SGK1, SGK2, SGMS1, SGPP2, SH2B2, SH3BGRL2, SH3BP2, SH3BP5, SH3GL2, SH3GL3, SH3PXD2A, SHC3, SHC4, SHISA9, SHOC2, SHROOM2, SHROOM3, SHTN1, SIDT1, SIDT2, SIGIRR, SIK1, SIK3, SIL1, SIMC1, SIPA1L1, SKIL, SKP1, SLC12A3, SLC12A4, SLC12A5, SLC13A3, SLC16A6, SLC20A1, SLC22A15, SLC22A23, SLC24A2, SLC25A13, SLC25A27, SLC25A28, SLC25A29, SLC25A37, SLC25A4, SLC2A1, SLC2A13, SLC35E1, SLC35F1, SLC35G2, SLC35H1, SLC36A4, SLC38A2, SLC38A6, SLC38A9, SLC39A11, SLC39A3, SLC41A2, SLC44A5, SLC45A1, SLC4A11, SLC5A3, SLC6A6, SLC7A1, SLC7A10, SLC7A14, SLC8A1, SLC8A3, SLC9A5, SLF1, SLIT2, SLITRK2, SLITRK3, SLITRK4, SLITRK5, SLK, SLTM, SMAD1, SMAP1, SMARCA2, SMARCE1, SMC6, SMCO4, SMCR8, SMIM8, SMPD3, SMTN, SMTNL2, SMYD2, SNAP25, SNCA, SNRPD3, SNTG1, SNTG2, SNU13, SNX10, SNX12, SNX24, SNX25, SNX27, SNX3, SNX4, SNX7, SNX9, SOD1, SORBS2, SORCS2, SORL1, SOX11, SOX5, SPAG16, SPARCL1, SPATA6, SPCS1, SPCS2, SPEF1, SPHKAP, SPOCK2, SPP1, SPPL3, SPRED1, SPSB1, SPTAN1, SQLE, SRCIN1, SREBF2, SREK1IP1, SRGAP1, SRGAP3, SRM, SRP14, SRPK1, SRSF1, SRSF5, SS18, SSBP2, SSH2, ST14, ST3GAL3, ST6GALNAC3, ST6GALNAC5, ST8SIA2, ST8SIA5, ST8SIA6, STAG1, STAT1, STAU2, STEAP2, STK26, STK32B, STK38, STMN1, STMN2, STMN3, STON2, STRIP2, STRN3, STS, STX2, STXBP1, STXBP4, STXBP5, STXBP6, SUGP1, SUMF1, SURF2, SUSD1, SUSD4, SV2A, SVIL, SYNC, SYNGR2, SYNGR3, SYNJ2, SYNPO2, SYPL1, SYT1, SYT13, SYT14, SYT16, SYT2, SYT7, TAC1, TACC2, TAF15, TAF5, TARBP1, TASP1, TAT, TBC1D19, TBC1D2, TBC1D22A, TBC1D32, TBC1D4, TBC1D5, TBCEL, TBCK, TBL1XR1, TBXAS1, TCERG1, TCF12, TCF3, TCF7, TCF7L2, TCIRG1, TDRD12, TDRD3, TDRD5, TEKT1, TENM2, TENM4, TERF1, TERT, TESC, TET1, TEX11, TFAP2D, TFCP2, TFDP2, TGFB2, TGM4, TGS1, THAP4, THOC2, THOC5, THRA, THRAP3, THSD1, THSD7B, THUMPD2, TIMP3, TKT, TM7SF3, TMBIM6, TMCO1, TMED8, TMEFF1, TMEM106B, TMEM123, TMEM130, TMEM132B, TMEM135, TMEM147, TMEM14A, TMEM161A, TMEM165, TMEM168, TMEM170A, TMEM170B, TMEM178B, TMEM231, TMEM255A, TMEM260, TMEM263, TMEM33, TMEM38B, TMEM41B, TMEM50A, TMEM59L, TMEM62, TMEM63B, TMEM63C, TMEM82, TMTC2, TMTC4, TMX3, TMX4, TNFAIP2, TNFRSF21, TNFRSF8, TNIP1, TNRC6A, TNRC6B, TOM1L1, TOP3B, TOPAZ1, TP53BP2, TP53INP1, TPD52L2, TPGS2, TPK1, TPST1, TRABD, TRAF5, TRAK1, TRAK2, TRANK1, TRAPPC5, TRHDE, TRIM13, TRIM33, TRIM36, TRIM54, TRIQK, TRMT6, TRPC3, TRPC5, TRPC6, TRPM3, TRPM8, TRPS1, TSHZ2, TSPAN5, TTBK1, TTBK2, TTC1, TTC17, TTC28, TTC3, TTC38, TTC39B, TTC4, TTF1, TTLL4, TTYH3, TUB, TUBE1, TUBGCP4, TUBGCP6, TUSC3, TWF2, TXNL1, TXNRD1, TXNRD3, U2AF1, UBE2B, UBE2C, UBE2E3, UBE2Q1, UBE2QL1, UBE2V1, UBE2W, UBE3A, UBE3D, UBQLN4, UBR5, UBXN2A, UBXN2B, UCHL1, UGCG, UGGT2, ULK4, UNC5C, UNC5D, UQCR10, USH1C, USP20, USP33, USP34, USP4, USP44, USP47, USP49, USP53, USP7, USPL1, UST, UVRAG, UXS1, VAPA, VAV2, VAV3, VCL, VEZF1, VEZT, VIM, VIPR1, VMP1, VPS29, VRK2, VSNL1, VTI1A, VWA8, VWC2, WAC, WAPL, WASF1, WASF3, WBP4, WDFY2, WDR1, WDR17, WDR4, WDR7, WDR70, WDR86, WNK2, WNT16, WWOX, XKR4, XKR6, XPA, XPNPEP3, XPO4, XPO5, XPR1, XRCC5, YBX1, YEATS4, YES1, YWHAB, YWHAE, YWHAH, YWHAQ, ZBTB20, ZBTB35, ZBTB47, ZC2HC1A, ZC3H15, ZCCHC4, ZCCHC7, ZDHHC13, ZDHHC21, ZEB1, ZFAND1, ZFAND3, ZFC3H1, ZFHX3, ZFHX4, ZFP91, ZFPM2, ZFYVE9, ZHX1, ZHX3, ZMAT3, ZMAT5, ZMYM2, ZMYND8, ZNF148, ZNF277, ZNF292, ZNF318, ZNF319, ZNF365, ZNF385B, ZNF385C, ZNF407, ZNF512, ZNF518A, ZNF521, ZNF608, ZNF652, ZNF704, ZNF706, ZNF804A, ZNF804B, ZNF827
Column: mmc4.csv--Unnamed_0

Paper: PMC11937672 (part 1 of 2)
